Source: Rummagene, which extracts columns of genes from supplementary tables. Genes are given as human symbols even where the study used another organism, and not in the table's order.

Genes (13): F2 C3 C7 C9 C5 C4A F3 C2 C6 ATP5PF C12orf57 SUPT20H F5
Column: eh4c00042_si_001.pdf-3-Unnamed_0; eh4c00042_si_001.pdf-7-Ports; eh4c00042_si_001.pdf-8-Ports; eh4c00042_si_001.pdf-9-Unnamed_0; eh4c00042_si_001.pdf-10-Ports

Paper: PMC11503787
